Source: Rummagene, which extracts columns of genes from supplementary tables. Genes are given as human symbols even where the study used another organism, and not in the table's order.

Genes (311): AADAC ABCA6 ABCA8 ABI3BP ACAN ACKR3 ADAMTS2 ADH1B ADH1C ADIRF ADORA2A AGT AK4 AKR1C1 AKR1C2 AKR1C3 ALDH1A3 ALPL AMPH ANG ANK1 ANKRD37 ANO1 AOX1 AP1M2 APOA1 ARAP2 ARHGAP25 ARHGDIG ASPN ATP10A ATP6V1B1 BACE2 BHLHE41 BICC1 C11orf52 C5orf46 C5orf58 C5orf63 CACNA2D3 CATSPERT CCDC110 CCDC152 CCDC157 CCDC80 CCDC89 CCL26 CCNA1 CD14 CD163L1 CDC25C CDC45 CDH19 CECR2 CELF2 CEMIP CENPU CFB CH25H CHCHD2 CHST15 CHST3 CLEC3B CMKLR2 CNGA1 COL4A4 COL6A6 COMT CORO7-PAM16 COX7A1 CPNE8 CRLF1 CSF2RB CST1 CST4 CTAGE15 DACT2 DCN DDIAS DEPTOR DHRS3 DIPK1A DMRT2 E2F7 EBF1 EBF3 ECM2 EDN1 EGFLAM EGR3 ELN EMILIN2 ENG EPB41L4B EPDR1 ERAP2 ERCC6L EVA1C EYA1 EYA2 EYA4 FABP4 FAM149A FAM162B FAM167B FAM180A FAM50B FBLN2 FERMT3 FMO2 FMO3 FMOD FNDC1 FNDC5 FOXF2 FOXS1 FRK FRMD3 FZD4 GATA5 GATA6 GDF10 GFRA1 GHRL GJA5 GPNMB GSTM1 GZMK H1-5 H2AC20 H2AC7 H2BC11 H2BC17 H3C13 H4C1 HAAO HAS3 HDAC9 HEYL HGD HHIP HMCN1 HSPB2 IBSP ID4 IFI30 IL13RA2 IL15RA IL1B ISLR ITGA7 ITGBL1 JAG1 JMJD7-PLA2G4B KCNJ8 KCNQ5 KCTD8 KIAA0040 KLHL13 KRABD1 KRT7 KY LAMA1 LBH LGR5 LHX9 LIMCH1 LMO2 LRRC32 LRRC37A LYNX1 LYPD1 MAB21L1 MAP7 MATN2 MDGA1 MEGF6 MEOX1 MEOX2 METTL27 MFAP3L MFAP5 MGARP MGP MLC1 MMP1 MMP8 MPZL3 MT1M MYOCD MYOM1 NCAM2 NEGR1 NFASC NFIX NIPAL1 NKAPL NMNAT2 NPAS1 NPPB NTF3 NTN4 NTRK3 NUPR1 NXPH4 P2RY2 P2RY6 PABPC5 PALMD PAX3 PCDH10 PCDHGA2 PCDHGA4 PCDHGA6 PCDHGA7 PCDHGB5 PCOLCE2 PGBD3 PHYHIP PI16 PID1 PLAAT4 PLCL2 PLCXD2 PLEKHA7 PLPP7 PLPPR4 PLSCR4 PLXNA4 PMCH PNMA2 PPM1H PRKAA2 PROX1 PRR15 PRSS12 PRSS35 PTGFR PTGIS PTGS1 PYGM RAB34 RARB RBM14-RBM4 RELN RIMS1 RND1 RNF180 RTP4 RUMY2 RXFP1 SAMD9L SBSN SCN3A SCUBE3 SEL1L3 SERF1A SERPINE2 SFRP4 SGCA SGMS2 SIX2 SLC14A1 SLC16A9 SLC1A1 SLC22A23 SLC22A3 SLC25A18 SLC2A5 SLC39A4 SLC6A4 SLFN11 SLIT3 SLN SORBS2 SOST SPESP1 SPOCK1 STAC STAT1 STAT4 SULF1 SUSD2 SVIP TBX20 TCF21 TEKT4 TFAP2D THBS2 TINAGL1 TIPE3 TLR3 TMC3 TMED7-TICAM2 TMEM47 TMTC2 TNFRSF11A TNFRSF14 TPK1 TRIM6-TRIM34 TRPC4 TSPAN8 TSTD1 VLDLR VWA5B2 WNT2B XG ZNF132 ZNF502 ZNF597 ZSWIM5
Column: 41467_2019_9831_MOESM6_ESM.xlsx-tpm_renorm_nhcfv_8fold-Symbol
Caption: NIAID/NIH for the differentially expressed genes in hPSC-CF and haV-CF (Supplementary Data 1 and **2**)  Supplementary Data 2

Genes (469): ACTG2 ADA2 ADAM8 ADAMTS16 ADAMTS19 ADAMTS9 ADGRE2 ADGRG6 ADGRL3 AFAP1L2 ALDH1A1 ALOX5AP ANGPT2 ANKRD20A1 ANKS4B ANO4 ANXA8L1 APBA2 APCDD1 APLNR AREG ARHGAP4 ARHGEF4 ARL9 ATP1B2 ATP6V0D2 ATP8B4 B4GALNT4 BAALC BAIAP3 BCHE BCL11A BCL2L11 BDKRB1 BDKRB2 BEX4 BIK BMP5 BST2 C11orf87 C14orf39 C16orf46 C19orf33 C1QTNF7 C1orf226 C6orf141 C6orf52 CA2 CADM1 CADPS CAMK1G CAND2 CBLN1 CCN4 CD300E CD69 CD82 CDH23 CDKN1C CEACAM8 CELSR3 CES1 CHRDL1 CHRM3 CITED1 CLU CNTNAP2 COL11A1 COL14A1 COL15A1 COL24A1 COL25A1 COL4A5 COL4A6 COL9A2 COLEC10 COX6B2 COXFA4L3 CPXM1 CRISPLD1 CRISPLD2 CRMP1 CRYGS CSF2RA CTRL CTTNBP2 CXCL5 CXCR4 CXXC4 CYP27A1 CYP2E1 CYSRT1 CYTL1 CYYR1 DCC DCHS1 DDX3Y DIO2 DKK2 DNAH5 DNHD1 DNM1 DPPA4 DSC2 DSC3 DSG2 EDARADD EFCAB12 EFS ELFN2 ELMO1 EMID1 EPHA7 EPHB2 EVI2A F3 FABP3 FAIM2 FAM167A FAM209A FAM86B2 FAM89A FAM9A FFAR2 FFAR4 FGF20 FKBP5 FLT1 FOXF1 FRZB FSTL5 FXYD6 G0S2 GABBR2 GABRB1 GALNT6 GATA3 GCHFR GFRAL GIPC3 GLB1L3 GNAT1 GPBAR1 GPR183 GPR20 GPR37 GREM1 GRIA4 GUCY1A1 GUCY1B1 H2BC15 H4C3 HESX1 HEY1 HIF3A HMGA2 HMGCLL1 HMSD HOPX HOXA10 HOXA11 HOXA4 HOXA5 HOXA7 HOXA9 HOXB2 HOXB3 HOXB4 HOXB5 HOXB6 HOXB8 HOXB9 HOXC10 HOXC11 HOXD10 HOXD11 HOXD3 HOXD4 HOXD8 HOXD9 HPSE2 HS3ST1 HSD17B2 HSD17B3 HTR1B HTR1D HTRA3 HUNK HVCN1 IAPP IDO1 IGDCC4 IGF2 IGF2BP1 IGFBP2 IGFBP5 IGSF11 IGSF3 IGSF9 IL10 IL18R1 ISL1 ITPRIPL1 JCAD KDM5D KIAA1217 KIF26A KLHL14 KLHL23 KRT8 KYNU L1CAM LCN1 LCN9 LEF1 LHX1 LIAT1 LIN28B LINGO2 LRFN1 LRFN5 LRIG3 LSAMP LY6G5C LYPD6 LYPD6B MAB21L2 MAGEA4 MAGEL2 MAOA MAP2K6 MAPK15 MCHR1 MCTP2 MDFI MEFV MEGF10 MEIS1 MFAP4 MICU3 MLPH MME MMP23B MOB3B MOXD1 MPIG6B MPPED2 MTMR7 MTUS1 MYF6 MYOZ3 NAALAD2 NCAM1 NCCRP1 NDP NDST3 NETO1 NIPAL4 NKX2-3 NKX2-5 NKX3-2 NLGN4Y NOS1AP NPAS3 NPFF NPY1R NRK NUP62CL OCA2 OLFML2A OLR1 OR11A1 OR2A14 OTULINL PAEP PALD1 PCDH11Y PCDH17 PCDH18 PCDH7 PCDHA2 PCDHB10 PCDHB2 PCDHB3 PCDHGB6 PCSK4 PDE3B PDE4B PDE4D PDK4 PDPN PDZD2 PI15 PIANP PIEZO2 PITX1 PKIB PLA2G3 PLCXD3 PLEKHA6 PLEKHG4 PMAIP1 POTEF PPARGC1A PPIAL4G PRAC1 PRH1 PRKAR2B PROM1 PRPH2 PRR4 PRXL2A PSD PTAFR PTHLH PTPRN PURG PWWP3B QPRT RAB26 RAB27B RAMP1 RAMP2 RAP1GAP2 RASGEF1A RASGRP3 RASL12 RBM20 RERGL RFTN2 RGCC RGPD4 RGS1 RGS9 RIMS2 RIPOR2 RNF144A RNF175 ROBO2 RORB RSPO3 RTN4R RUNX1T1 SAA2 SALL1 SAMD5 SAMSN1 SCAND3 SCARF1 SCG2 SDK1 SEMA3A SEMA4D SERPINB7 SERTM1 SFRP1 SFRP2 SHANK3 SHISA2 SHROOM2 SIX1 SKAP1 SLA SLC12A8 SLC1A3 SLC22A17 SLC22A9 SLC27A6 SLC44A3 SLC49A3 SLC4A1 SLC4A8 SLC6A15 SLC7A2 SLCO2A1 SLCO6A1 SLITRK5 SLITRK6 SMPDL3A SMTNL2 SNAP25 SOCS1 SOX11 SOX5 SPINK5 SPINT1 SPON1 SPON2 SSC4D SSTR2 SSX1 SSX2 SSX2B SSX3 SSX4 SSX5 SSX7 ST6GAL2 STC1 STK33 STMN2 STRA6 SULF2 SULT1C4 SULT2A1 SYCP3 SYT4 SYTL1 TAS2R43 TAT TCN2 TEK TENM4 TESMIN TFAP2C THSD7A TM6SF2 TM7SF2 TMEM100 TMEM154 TMEM158 TMEM176A TMEM190 TMEM88 TMEM91 TMEM92 TMT1A TNC TNFRSF18 TNFRSF19 TNFRSF1B TNFRSF6B TNFSF11 TNFSF15 TNFSF18 TNNI2 TOX TP53AIP1 TRHDE TRIL TRIM17 TRIM9 TRPC3 TSHZ2 TSLP TSPAN12 TSPOAP1 TUBB2B TYRP1 UNC5C USP43 USP9Y UTY VASH2 VAT1L VAV3 VCAM1 WFDC1 WNK3 WNT5A WT1 YPEL4 ZBTB16 ZFY ZNF391 ZNF521 ZNF711 ZNF793 ZNF804A
Column: 41467_2019_9831_MOESM5_ESM.xlsx-tpm_renorm_hpsccf_8fold-Symbol
Caption: Resources 6.7, NIAID/NIH for the differentially expressed genes in hPSC-CF and haV-CF (Supplementary Data **1 and**)  Supplementary Data 1

Paper: PMC6527555
